Paper: PMC11476655
Gene lists read by software from the paper's tables and supplementary files (Rummagene). Names were converted to human gene symbols, whatever the organism studied; row order is not kept.

Column: ijms-25-10557.nxml-Table_2-Factor; ijms-25-10557.nxml-Table_3-Factor
Genes (6): F8, F5, F3, F2, F7, ATP5PF

Column: ijms-25-10557.nxml-Table_4-Candidate_Gene
Genes (6): MED28, LAP3, LCORL, FAM184B, NCAPG, NOS1AP

Column: ijms-25-10557.nxml-Table_8-Candidate_Gene
Genes (11): DLGAP1, KCNMA1, CHD1, CERKL, FBXL17, PDE11A, ARL4A, CADM2, RGMB, ARRDC4, PDE7B
